Paper: PMC11670729
Gene lists read by software from the paper's tables and supplementary files (Rummagene). Names were converted to human gene symbols, whatever the organism studied; row order is not kept.

Column: mmc1.docx-4-Gene_names
Genes (37): GLB1, PCF11, BTN1A1, SDC2, CSN3, NUCB1, FABP3, WWC3, TKT, PLIN2, CSN2, JCHAIN, KRT5, ZNF8, PFKM, UBA52, ALB, PKM, GAD1, APOA1, AHSG, SPP1, LALBA, CRISP3, FAM217A, B4GALT1, LPL, PIGR, DBI, NME2, CST3, LRG1, LPO, ADAMTS7, ATP5MK, ENO1, CSN1S1
